Paper: PMC9200823
Gene lists read by software from the paper's tables and supplementary files (Rummagene). Names were converted to human gene symbols, whatever the organism studied; row order is not kept.

Column: 41598_2022_Article_14250.nxml--Gene; 41598_2022_Article_14250.nxml--Variable
Caption: 2 (including target genes and clinicopathological parameters) and Model 3 (excluding target genes) (Table **4**)  ROC analysis and KCTDs diagnostic modelKCTD12Model 1Model 2Model 3KCTD10KCTD16KCTD5
Genes (8): KCTD10, KCTD12, KCTD15, KCTD16, KCTD2, KCTD21, KCTD5, KCTD9
